Paper: PMC10942353 (part 7 of 9)
Source: Rummagene, which extracts columns of genes from supplementary tables. Genes are given as human symbols even where the study used another organism, and not in the table's order.

Column: media-3.xlsx-SAP25_LL149-150AA-TABLE_S2F
Genes (2380): A1CF, AAAS, AAR2, AARS1, AARS2, AASDHPPT, AASS, ABCB10, ABCB6, ABCB7, ABCB8, ABCD3, ABCE1, ABCF1, ABCF2, ABHD10, ABHD12, ABHD14B, ACAA1, ACAA2, ACACA, ACAD11, ACAD9, ACADM, ACADS, ACADSB, ACADVL, ACAT1, ACAT2, ACBD3, ACLY, ACO1, ACO2, ACOT1, ACOT8, ACOT9, ACOX1, ACSF3, ACSL3, ACTA2, ACTB, ACTBL2, ACTC1, ACTL6A, ACTN1, ACTN4, ACTR10, ACTR1A, ACTR1B, ACTR2, ACTR3, ADA, ADAM10, ADAMTS4, ADAR, ADD1, ADGRL1, ADH5, ADRM1, ADSL, ADSS2, AFDN, AFF4, AFG2B, AFG3L2, AGAP3, AGK, AGPAT1, AGPS, AGTPBP1, AGTRAP, AHCTF1, AHCY, AHCYL1, AHNAK, AHR, AHSA1, AIFM1, AIMP1, AIP, AJUBA, AK2, AK4, AKAP1, AKAP8L, AKR7A2, ALDH16A1, ALDH18A1, ALDH1B1, ALDH1L2, ALDH2, ALDH3A2, ALDH5A1, ALDH7A1, ALDOA, ALDOC, ALG1, ALG12, ALG13, ALG2, ALG5, ALG8, ALG9, ALYREF, AMBRA1, AMD1, ANAPC1, ANAPC5, ANAPC7, ANGEL2, ANKFY1, ANKRD12, ANKRD27, ANKRD54, ANP32A, ANXA2, ANXA5, AP1B1, AP1G1, AP1M1, AP1S1, AP1S2, AP2A1, AP2A2, AP2B1, AP2M1, AP3B1, AP3D1, AP3M1, AP4B1, AP4M1, APAF1, APEH, API5, APIP, APMAP, APOO, APPL1, APRT, ARAF, ARCN1, ARF1, ARF4, ARF5, ARFGAP1, ARFGEF1, ARHGAP11B, ARHGDIA, ARHGEF2, ARL1, ARL6IP5, ARMC6, ARPC2, ARPC3, ASCC1, ASCC3, ASH2L, ASNS, ASPG, ASPHD2, ATAD1, ATAD3A, ATAD3B, ATAD3C, ATG16L1, ATG4B, ATG5, ATG7, ATG9A, ATIC, ATL2, ATL3, ATM, ATP13A1, ATP1A1, ATP1B3, ATP2A2, ATP2B1, ATP2C1, ATP5F1A, ATP5F1B, ATP5F1C, ATP5F1D, ATP5IF1, ATP5MC2, ATP5ME, ATP5MF, ATP5MG, ATP5PB, ATP5PD, ATP5PF, ATP5PO, ATP6AP1, ATP6AP2, ATP6V0A1, ATP6V1A, ATP6V1B2, ATP6V1H, ATP8B2, ATPAF2, ATXN10, AUP1, AURKB, B3GAT3, B4GALT3, B4GAT1, BABAM1, BACC1, BAG2, BAG3, BAG4, BAG5, BANF1, BASP1, BAX, BBS1, BCAP31, BCKDHA, BCKDHB, BCKDK, BCL2L13, BCS1L, BDH1, BIRC6, BLMH, BLOC1S4, BOLA2B, BOP1, BPHL, BRAT1, BRCC3, BRD4, BRIP1, BSG, BTAF1, BTF3, BTF3L4, BUB1B, BUB3, BZW1, BZW2, C10orf90, C11orf58, C19orf25, C1QBP, C1orf52, C3orf38, C5orf34, C8orf82, C9orf40, CA2, CACNA2D1, CACYBP, CAD, CALD1, CALM2, CALML5, CALR, CAND1, CAND2, CANT1, CANX, CAP1, CAPN1, CAPN2, CAPN7, CAPNS1, CAPRIN1, CAPZA1, CAPZB, CAST, CBFA2T3, CBFB, CBR1, CBX3, CBX5, CBY1, CC2D1A, CCAR2, CCDC22, CCDC47, CCDC51, CCDC85C, CCDC97, CCNK, CCT2, CCT3, CCT4, CCT5, CCT6A, CCT7, CCT8, CD2BP2, CD55, CD81, CD99, CDC16, CDC20, CDC25C, CDC37, CDC42, CDC42BPA, CDC42BPB, CDC42EP1, CDC45, CDC5L, CDC73, CDIPT, CDK1, CDK4, CDK5, CDK5RAP1, CDK7, CDKAL1, CDKN2A, CDKN2AIP, CDS1, CDS2, CDSN, CEBPZ, CEP55, CEPT1, CERS2, CFDP1, CFL1, CFL2, CHAF1B, CHCHD2, CHCHD3, CHCHD4, CHD1L, CHD4, CHEK1, CHID1, CHMP4B, CHMP6, CHORDC1, CHP1, CHRAC1, CHST15, CHTF18, CHUK, CIAO1, CIAPIN1, CIP2A, CISD1, CISD2, CKAP5, CKB, CKMT1A, CLCA2, CLCN3, CLGN, CLIC1, CLINT1, CLN6, CLNS1A, CLPP, CLPTM1, CLPTM1L, CLPX, CLTA, CLTC, CLUH, CMBL, CMTR1, CNBP, CNIH4, CNN3, CNNM4, CNOT1, CNOT10, CNOT11, CNOT2, CNOT3, CNOT9, CNP, COA6, COG1, COG3, COG5, COL10A1, COLGALT1, COMMD10, COMMD3-BMI1, COMMD4, COMT, COPA, COPB1, COPB2, COPE, COPG1, COPG2, COPS3, COPS4, COPS6, COPS8, COPZ1, COQ8A, COQ8B, CORO1C, CORO2A, CORO7, CORO7-PAM16, COX11, COX15, COX4I1, COX5A, COX5B, COX6B1, COX6C, COX7A2, COX7A2L, COXFA4, CPA5, CPNE3, CPNE9, CPS1, CPSF1, CPSF2, CPSF3, CPSF6, CPSF7, CPT2, CPVL, CRBN, CRCP, CRKL, CRTAP, CS, CSDE1, CSE1L, CSNK1A1, CSNK2B, CSTB, CSTF1, CSTF2, CSTPP1, CTBP1, CTBP2, CTDNEP1, CTH, CTNND1, CTPS1, CTPS2, CTSB, CTSC, CTSD, CTTN, CTU1, CUL1, CUL4B, CUL9, CUTA, CWC27, CXADR, CYB5A, CYB5B, CYB5R1, CYB5R3, CYC1, CYCS, CYFIP1, CYFIP2, CYP51A1, D2HGDH, DAD1, DARS1, DARS2, DBN1, DBNL, DCAF10, DCAF11, DCAF6, DCAF7, DCD, DCK, DCP1A, DCPH1, DCTN1, DCTN2, DCTN5, DCTPP1, DCXR, DDAH2, DDB1, DDIT3, DDOST, DDX1, DDX11, DDX17, DDX19B, DDX20, DDX21, DDX39A, DDX39B, DDX3X, DDX3Y, DDX41, DDX42, DDX46, DDX5, DDX6, DECR1, DEGS1, DENND11, DENND2D, DENR, DEPDC1B, DERL1, DERL2, DFFA, DGKE, DHCR24, DHCR7, DHODH, DHRS7B, DHTKD1, DHX15, DHX16, DHX34, DHX36, DHX38, DHX9, DIAPH1, DICER1, DIMT1, DIP2A, DIP2B, DIS3, DLAT, DLD, DLG1, DLST, DNA2, DNAAF5, DNAH7, DNAI2, DNAJA1, DNAJA2, DNAJA3, DNAJB1, DNAJB11, DNAJB12, DNAJB4, DNAJB6, DNAJC10, DNAJC11, DNAJC13, DNAJC19, DNAJC7, DNAJC9, DNM1L, DNM2, DOCK11, DOCK3, DOCK6, DOCK7, DOCK9, DOK7, DOLPP1, DPH1, DPH2, DPM1, DPM3, DPY30, DPYSL2, DPYSL4, DPYSL5, DSC1, DSCC1, DSG1, DSG2, DSP, DSTN, DTD1, DTL, DTWD1, DUT, DYNC1H1, DYNC1I2, DYNC1LI1, DYNC2H1, DYNLL1, DYNLL2, DYNLRB1, DYNLT1, EARS2, EBNA1BP2, ECD, ECHDC1, ECHS1, ECI1, ECPAS, EDC3, EDC4, EDEM3, EDRF1, EEA1, EEF1A1, EEF1A2, EEF1B2, EEF1D, EEF1G, EEF2, EFL1, EFNB2, EFTUD2, EHD1, EHD4, EIF1, EIF1AX, EIF2A, EIF2AK4, EIF2B2, EIF2B3, EIF2B4, EIF2B5, EIF2S1, EIF2S2, EIF2S3, EIF3A, EIF3B, EIF3CL, EIF3D, EIF3E, EIF3F, EIF3G, EIF3H, EIF3I, EIF3L, EIF3M, EIF4A1, EIF4A2, EIF4A3, EIF4B, EIF4G1, EIF4G2, EIF4H, EIF5, EIF5A, EIF6, EIPR1, ELAC2, ELAVL1, ELMOD2, ELOB, ELOC, ELP1, ELP2, ELP3, EMC1, EMC10, EMC2, EMC3, EMC4, EMC7, EMD, ENAH, ENGASE, ENO1, ENTPD1, ENY2, EPB41, EPB41L3, EPHX1, EPRS1, ERAL1, ERCC2, ERGIC1, ERGIC3, ERH, ERLIN2, ERMP1, ERP29, ERP44, ESD, ESYT1, ESYT2, ETFA, ETFDH, EXOC1, EXOC4, EXOC6, EXOC7, EXOSC3, EXOSC4, EXOSC7, EZR, F11R, FAAP100, FADS2, FAF2, FAM162A, FAM241B, FAM3C, FAM91A1, FANCD2, FANCI, FAR1, FARP1, FARSA, FARSB, FASN, FASTKD2, FASTKD4, FASTKD5, FAU, FBL, FBLN5, FBRSL1, FBXL12, FBXL18, FBXO21, FBXO3, FBXW11, FDFT1, FDPS, FDXR, FECH, FERMT2, FH, FHL1, FHL2, FHL3, FHOD1, FIG4, FIGNL1, FIP1L1, FIS1, FITM2, FKBP3, FKBP4, FKBP8, FLAD1, FLCN, FLNA, FLNB, FLNC, FLOT1, FN3KRP, FNBP1, FNTA, FOCAD, FOXK2, FOXRED1, FOXRED2, FPGS, FPGT, FREM3, FSCN1, FTCD, FUBP1, FUBP3, FUCA2, FXR1, G3BP1, G6PC3, G6PD, GAA, GALK1, GALNT1, GALNT2, GAMT, GANAB, GAPDH, GAPVD1, GAREM2, GART, GATD1, GBF1, GCAT, GCC1, GCC2, GCDH, GCN1, GDF5, GDI1, GDI2, GDPD1, GEMIN4, GEMIN5, GFM2, GFPT1, GGCX, GGH, GGPS1, GHDC, GIGYF2, GJC2, GLB1L2, GLG1, GLIPR2, GLMN, GLO1, GLRX3, GLS, GLT8D1, GLUD1, GLUL, GMDS, GMPPA, GMPPB, GMPS, GNA11, GNA13, GNAI1, GNAI2, GNAI3, GNAQ, GNAS, GNB1, GNB1L, GNB2, GNB4, GNE, GNG12, GNL1, GNPAT, GOLGA6L7, GOLGB1, GORASP2, GOT1, GOT2, GPAA1, GPD2, GPHN, GPHRB, GPI, GPKOW, GPN1, GPN3, GPR180, GPRASP1, GPRASP2, GPX1, GRHPR, GRIN2A, GRN, GRPEL1, GRWD1, GSK3A, GSK3B, GSR, GSTO1, GSTP1, GTF2B, GTF2H1, GTF2H2C_2, GTF2H3, GTF2I, GTF3C3, GTF3C4, GTPBP3, GUF1, GYS1, H1-10, H1-2, H2AC11, H2AC18, H2BC11, H2BC12, H2BC17, H2BC18, H4C16, HACD3, HACL2, HADH, HADHA, HADHB, HARS2, HAT1, HAUS1, HAUS3, HAUS4, HAX1, HBB, HBS1L, HCCS, HCFC1, HDAC1, HDAC2, HDAC3, HDAC6, HDGF, HDHD2, HDHD5, HEATR1, HEATR3, HEATR6, HEBP1, HECA, HECTD1, HECTD3, HECW1, HEMK1, HERC3, HIBADH, HIF1AN, HIGD1A, HINT1, HINT2, HIVEP3, HJURP, HK2, HLA-A, HLA-B, HLA-C, HLA-F, HM13, HMGB1, HMGB2, HMGCL, HMOX2, HNRNPA1, HNRNPA2B1, HNRNPAB, HNRNPC, HNRNPD, HNRNPF, HNRNPH1, HNRNPH2, HNRNPH3, HNRNPK, HNRNPM, HNRNPR, HNRNPU, HOOK1, HOOK3, HPRT1, HPS1, HPS3, HPS6, HSD17B10, HSD17B11, HSD17B12, HSD17B4, HSD17B7, HSDL1, HSDL2, HSP90AA1, HSP90AB1, HSP90B1, HSPA14, HSPA1B, HSPA1L, HSPA2, HSPA4, HSPA4L, HSPA6, HSPA8, HSPA9, HSPB1, HSPBAP1, HSPBP1, HSPD1, HSPE1, HSPG2, HSPH1, HTATSF1, HUWE1, HYOU1, IARS1, IARS2, IBA57, ICMT, IDE, IDH1, IDH2, IDH3A, IDH3B, IDH3G, IFT122, IFT140, IFT172, IGBP1, IGF2BP1, IGF2BP3, IGF2R, ILF2, IMMT, IMPDH2, INPP4A, INPP5F, INPP5K, INTS11, INTS2, INTS3, INTS4, INTS7, INTS8, INTS9, IPO11, IPO4, IPO5, IPO7, IPO8, IPO9, IQGAP1, IQGAP2, IQGAP3, IQSEC1, IRAK1, IRF2BP1, IRF3, IRS4, ISOC2, ITGAE, ITPA, ITPR2, JAK1, JMJD4, JUP, KARS1, KATNA1, KATNAL1, KBTBD11, KBTBD6, KCMF1, KCTD12, KCTD15, KCTD5, KDM2A, KHDRBS1, KHSRP, KIF11, KIF3A, KIF7, KIFBP, KIRREL1, KLHL11, KLHL26, KNL1, KNTC1, KPNA2, KPNA3, KPNA6, KPNB1, KPRP, KRABD2, KRTCAP2, KYAT3, L2HGDH, LAGE3, LAMP1, LAMTOR1, LAMTOR3, LANCL1, LANCL2, LARS1, LARS2, LAS1L, LBR, LCLAT1, LCMT2, LDHA, LDHB, LETM1, LGMN, LIMA1, LIMD1, LIMS1, LLGL1, LLGL2, LMAN1, LMAN2, LMAN2L, LMF2, LMNB1, LMNB2, LOC102724023, LOC102724159, LONP1, LONP2, LONRF2, LPCAT1, LPCAT4, LRBA, LRP1, LRPPRC, LRRC1, LRRC14, LRRC41, LRRC47, LRRC59, LSM2, LSR, LSS, LTA4H, LTN1, LUC7L, LUC7L2, LUC7L3, LYN, LYPLA1, LYPLA2, LYPLAL1, MAEA, MAGED1, MAGED2, MAN1B1, MAN2C1, MANF, MAP1S, MAP2K1, MAP2K2, MAP2K3, MAP2K7, MAP3K6, MAP4, MAP4K3, MAPK1, MAPK3, MAPK9, MAPRE1, MARCKS, MARCKSL1, MARS2, MAT2A, MAVS, MBD3, MBLAC2, MBOAT7, MCCC1, MCCC2, MCM2, MCM3, MCM4, MCM5, MCM6, MCM7, MCM8, MCMBP, MCTS1, MDH1, MDH2, MDN1, ME1, ME2, MED11, MED16, MED17, MED23, MED25, MEMO1, METAP1, METTL13, MFAP1, MFN2, MGST3, MICOS13, MICU1, MIF, MIOS, MIPEP, MIS18A, MKLN1, MKX, MLEC, MLF2, MLLT11, MLST8, MMAB, MMACHC, MMS19, MNAT1, MOCS1, MOCS3, MON2, MPP2, MRI1, MRPL1, MRPL10, MRPL12, MRPL28, MRPL37, MRPL39, MRPL4, MRPL50, MRPS11, MRPS17, MRPS23, MRPS26, MRPS30, MRPS5, MSH2, MSH3, MSH6, MSI2, MSN, MSTO1, MT-ATP6, MT-ATP8, MT-CO2, MT-CO3, MT-ND1, MTA2, MTAP, MTCH1, MTCH2, MTFP1, MTHFD1, MTHFD1L, MTHFD2, MTMR1, MTO1, MTOR, MTPAP, MTPN, MTR, MTREX, MTX1, MTX2, MTX3, MYBBP1A, MYH10, MYH9, MYL12B, MYL6, MYO19, MYO1B, MYO1C, MYO1D, MYO1F, MYO6, MZT2A, MZT2B, NAA10, NAA15, NAA25, NAA35, NACA, NACA2, NAGK, NAMPT, NAP1L1, NAP1L4, NAT10, NAT14, NAV3, NAXE, NBAS, NCAPD2, NCAPD3, NCAPG2, NCAPH, NCBP1, NCEH1, NCKAP1, NCLN, NCOA1, NCOR2, NCSTN, NDC1, NDUFA10, NDUFA13, NDUFA5, NDUFA8, NDUFA9, NDUFAB1, NDUFAF2, NDUFB10, NDUFB4, NDUFB9, NDUFS1, NDUFS2, NDUFS3, NDUFS4, NDUFS6, NDUFS7, NDUFS8, NDUFV1, NDUFV2, NEDD1, NEK7, NELFA, NELFB, NELFCD, NEU3, NF1, NFKB1, NFS1, NGLY1, NHERF1, NHLRC2, NHSL1, NIPSNAP1, NIPSNAP2, NISCH, NIT1, NLN, NLRX1, NMD3, NME1, NME1-NME2, NME4, NNT, NOC4L, NOL6, NOL9, NOLC1, NOMO2, NONO, NOP56, NOP58, NPC1, NPEPPS, NPHP3, NPLOC4, NPM1, NRAS, NSD1, NSDHL, NSF, NSFL1C, NSUN2, NT5DC2, NTPCR, NUBP1, NUBP2, NUCKS1, NUCLEOLIN, NUDC, NUDCD1, NUDT16, NUDT19, NUDT21, NUDT5, NUMA1, NUP107, NUP133, NUP155, NUP160, NUP188, NUP205, NUP210, NUP214, NUP35, NUP37, NUP43, NUP50, NUP54, NUP85, NUP88, NUP93, NUP98, NXN, OAT, OBI1, OBSL1, OCIAD1, OCLN, OGA, OGDH, OGT, OLA1, OPA1, ORC3, ORC5, OSBP, OSGEP, OSTC, OTULINL, OXA1L, P3H1, P4HA1, P4HA2, P4HB, PA2G4, PABPC1, PABPC4, PACC1, PADI2, PAFAH1B1, PAG1, PALD1, PAN2, PAN3, PAPPA, PARK7, PARP1, PARS2, PASK, PAWR, PAXIP1, PC, PCBD1, PCBP1, PCBP2, PCCA, PCK2, PCMT1, PCNA, PCNP, PCNT, PCSK6, PCYOX1, PDAP1, PDCD10, PDCD2, PDCD2L, PDCD6, PDCD6IP, PDE12, PDHA1, PDHB, PDIA3, PDIA4, PDIA6, PDK1, PDK2, PDLIM7, PDS5A, PDXDC1, PDXK, PEBP1, PEF1, PELO, PEMT, PEX1, PEX11B, PEX6, PEX7, PFAS, PFDN1, PFDN2, PFDN4, PFDN5, PFDN6, PFKL, PFKM, PFKP, PFN1, PFN2, PGAM1, PGAM5, PGD, PGK1, PGLS, PGM1, PGM2, PGM3, PGP, PGRMC1, PGRMC2, PHAX, PHB1, PHB2, PHF23, PHGDH, PHKA1, PHKB, PI4KA, PICALM, PIGK, PIGQ, PIGS, PIGT, PIGU, PIGX, PIK3R2, PIK3R4, PIKFYVE, PIN1, PITRM1, PKM, PKN2, PLAA, PLCG1, PLEC, PLIN3, PLK1, PLOD1, PLOD2, PLOD3, PLS1, PLS3, PML, PMPCB, PNKD, PNP, PNPLA6, POFUT3, POLA1, POLA2, POLD1, POLD2, POLD3, POLDIP2, POLE, POLE2, POLG, POLR1A, POLR1B, POLR1C, POLR2A, POLR2B, POLR2C, POLR2E, POLR2J3, POLR2L, POLR3A, POLRMT, POMGNT2, POMK, PON2, POP1, POTEE, POTEF, PPA1, PPA2, PPAT, PPIA, PPIB, PPIL3, PPIL4, PPM1B, PPOX, PPP1CA, PPP1CB, PPP1R12A, PPP1R15B, PPP1R9B, PPP2CA, PPP2CB, PPP2R1A, PPP2R2A, PPP2R2D, PPP2R5D, PPP4C, PPP5C, PPP6C, PPP6R1, PPP6R3, PPT1, PPWD1, PPY, PQBP1, PRAF2, PRDX1, PRDX2, PRDX3, PRDX4, PRDX5, PRDX6, PREB, PREP, PRIM1, PRIM2, PRKACA, PRKACB, PRKAR1A, PRKAR2A, PRKCD, PRKCSH, PRKDC, PRMT1, PRMT5, PRPF19, PRPF4, PRPF6, PRPF8, PRPS1, PRPSAP1, PRXL2A, PSAP, PSEN1, PSMA1, PSMA2, PSMA3, PSMA4, PSMA5, PSMA6, PSMA7, PSMB1, PSMB2, PSMB3, PSMB4, PSMB5, PSMB6, PSMB7, PSMC1, PSMC2, PSMC3, PSMC4, PSMC5, PSMC6, PSMD1, PSMD10, PSMD11, PSMD12, PSMD13, PSMD14, PSMD2, PSMD3, PSMD4, PSMD8, PSMD9, PSME1, PSME3, PSME3IP1, PSME4, PSMF1, PTBP1, PTCD2, PTCD3, PTGES2, PTGES3, PTOV1, PTPN1, PTPN23, PTPN9, PTPRF, PTRH2, PUF60, PXDNL, PXMP2, PYCR1, PYCR2, PYCR3, PYGB, PYGL, QKI, QNG1, QPRT, QSOX1, QTRT2, RAB10, RAB11B, RAB14, RAB18, RAB1A, RAB1B, RAB21, RAB24, RAB29, RAB2A, RAB2B, RAB35, RAB3D, RAB3GAP1, RAB3GAP2, RAB43, RAB5A, RAB5B, RAB5C, RAB6A, RAB7A, RAB8A, RABGGTA, RABL3, RAC1, RACK1, RAD50, RAD51, RAD51B, RAE1, RALA, RAN, RANBP1, RANBP10, RANBP2, RANBP9, RANGAP1, RAP1A, RAP1B, RAP2B, RAPSN, RARS1, RARS2, RAVER1, RBBP4, RBBP7, RBFOX2, RBM10, RBM14, RBM14-RBM4, RBM22, RBM26, RBM39, RBM4, RBM8A, RBMX, RBPMS, RCBTB1, RCC1, RCC2, RCN2, RDH11, RECQL4, REEP6, RELA, RER1, RETREG3, RFC2, RFC3, RFC4, RFC5, RFWD3, RHBDD2, RHBDF2, RHOA, RHOG, RHOT1, RHOT2, RIF1, RIMOC1, RINT1, RLN2, RMDN1, RMDN3, RNF114, RNF130, RNF138, RNF2, RNF31, RNH1, RNPEP, RO60, RP2, RPA1, RPA2, RPAP1, RPL10, RPL10A, RPL11, RPL12, RPL13, RPL14, RPL17-C18orf32, RPL18, RPL18A, RPL21, RPL22, RPL22L1, RPL23, RPL23A, RPL24, RPL27, RPL27A, RPL28, RPL29, RPL3, RPL30, RPL31, RPL38, RPL4, RPL5, RPL6, RPL7, RPL7A, RPL8, RPL9, RPLP0, RPLP1, RPLP2, RPN1, RPN2, RPP30, RPRD1A, RPRD2, RPS10, RPS11, RPS12, RPS14, RPS15, RPS15A, RPS16, RPS17, RPS18, RPS19, RPS2, RPS20, RPS23, RPS24, RPS26, RPS27, RPS27A, RPS27L, RPS28, RPS3, RPS3A, RPS4X, RPS5, RPS6, RPS6KA1, RPS6KA3, RPS7, RPS8, RPSA, RPTOR, RRAGA, RRAS2, RRBP1, RRM1, RRM2, RRP12, RRP1B, RSAD1, RSU1, RTCA, RTCB, RTEL1, RTN1, RTN3, RTN4, RTRAF, RUSF1, RUVBL1, RUVBL2, S100A11, S100A8, S100A9, SACM1L, SAE1, SAMHD1, SAMM50, SAP25, SAR1A, SARS1, SARS2, SBDS, SBF1, SCAF4, SCAMP2, SCAMP3, SCARB2, SCCPDH, SCD, SCFD1, SCO2, SCRIB, SCYL1, SDCBP, SDF2L1, SDF4, SDHA, SDHB, SEC11A, SEC13, SEC16A, SEC22B, SEC23A, SEC23B, SEC24A, SEC24B, SEC24C, SEC24D, SEC31A, SEC61A2, SEC61B, SEC63, SECISBP2, SEH1L, SEL1L, SELENOO, SEMA4A, SENP3, SEPHS2, SERBP1, SERINC1, SERPINH1, SET, SF1, SF3A1, SF3A2, SF3A3, SF3B1, SF3B2, SF3B3, SF3B5, SF3B6, SFPQ, SFXN1, SFXN2, SFXN4, SGK3, SGPL1, SGTA, SH3BP4, SH3GL1, SHC1, SHKBP1, SHMT1, SHMT2, SHPK, SIGMAR1, SIK3, SIPA1L1, SIRT1, SKIC2, SKIC3, SKIC8, SKP1, SLC12A1, SLC12A2, SLC12A6, SLC12A7, SLC16A1, SLC1A3, SLC1A5, SLC25A1, SLC25A10, SLC25A11, SLC25A12, SLC25A13, SLC25A15, SLC25A17, SLC25A22, SLC25A25, SLC25A28, SLC25A3, SLC25A30, SLC25A32, SLC25A4, SLC25A40, SLC25A44, SLC25A5, SLC25A6, SLC27A2, SLC27A3, SLC27A4, SLC2A1, SLC30A6, SLC30A7, SLC33A2, SLC35D1, SLC35E1, SLC35F2, SLC35F6, SLC39A7, SLC3A2, SLC5A6, SLC7A5, SLC7A6, SLCO3A1, SLIRP, SLIT3, SMAD2, SMARCC1, SMC1A, SMC2, SMC3, SMC4, SMG1, SMG8, SMN2, SMPDL3B, SMU1, SMYD4, SNAP23, SND1, SNRNP200, SNRNP70, SNRPA1, SNRPB, SNRPB2, SNRPC, SNRPD1, SNRPD2, SNRPD3, SNRPE, SNRPF, SNX5, SNX9, SOAT1, SOD1, SORCS1, SORT1, SOX13, SPAG9, SPART, SPC24, SPCS2, SPCS3, SPECC1L, SPNS1, SPTAN1, SPTBN1, SPTBN2, SPTLC1, SPTLC2, SQSTM1, SRC, SRM, SRP54, SRP68, SRP72, SRPK1, SRPRA, SRPRB, SRR, SRRM2, SRRT, SRSF2, SRSF3, SSBP1, SSR1, SSR3, SSR4, ST13, STAT5B, STIM1, STIP1, STK10, STK4, STMN1, STOM, STOML2, STRAP, STRN, STRN4, STT3A, STT3B, STUB1, STX12, STX17, STX4, STX7, STX8, STXBP1, SUB1, SUCLG1, SUCLG2, SUGP1, SUMO2, SUPV3L1, SURF4, SYAP1, SYNJ2BP-COX16, TACO1, TAF10, TAF4, TAF5, TAF6, TAF6L, TAF8, TAGLN2, TAMM41, TANGO6, TARBP1, TARDBP, TARS1, TARS2, TASOR, TBC1D10B, TBC1D4, TBC1D8B, TBC1D9B, TBCD, TBL3, TCAF1, TCEA1, TCEAL1, TCERG1, TCOF1, TCP1, TDP2, TDRKH, TECR, TELO2, TERF2IP, TET1, TET2, TET3, TFCP2, TFG, TFRC, TGFBRAP1, TGM3, THADA, THEM6, THNSL1, THOC1, THOC2, THOC3, THOC5, THOC6, THOP1, THUMPD3, TIMCC, TIMM10, TIMM13, TIMM22, TIMM23, TIMM29, TIMM44, TIMM50, TIMM8A, TIMM8B, TIMM9, TIMMDC1, TIPRL, TK1, TKT, TLE1, TLE3, TLN1, TM9SF1, TM9SF2, TM9SF3, TM9SF4, TMCO1, TMED1, TMED10, TMED4, TMED5, TMEM109, TMEM11, TMEM115, TMEM126A, TMEM14C, TMEM165, TMEM179B, TMEM205, TMEM209, TMEM256, TMEM263, TMEM33, TMEM38B, TMEM43, TMEM97, TMIE, TMLHE, TMOD3, TMPO, TMPRSS11B, TMT1A, TMTC3, TMX1, TNIP2, TNPO1, TNPO3, TOM1, TOM1L2, TOMM20, TOMM22, TOMM6, TOMM70, TONSL, TOP3A, TOR1AIP1, TOR1AIP2, TP53, TPI1, TPM3, TPP1, TPR, TPT1, TRABD2B, TRAM1, TRAP1, TRAPPC10, TRAPPC11, TRAPPC14, TRAPPC8, TRAPPC9, TRIB3, TRIM27, TRIM28, TRIM32, TRIM4, TRIM65, TRIP10, TRIP12, TRIP13, TRIP4, TRIP6, TRMT1, TRMT10C, TRMT112, TRMT1L, TRMT2A, TRMT2B, TRMT44, TRNAU1AP, TRRAP, TRUB2, TSC2, TSHZ1, TSLIG3B, TSNAX, TSR1, TTC1, TTC13, TTC19, TTC27, TTC28, TTC4, TTC7B, TTF1, TTF2, TTI1, TTK, TTN, TUBA1A, TUBA1B, TUBA1C, TUBA4A, TUBA8, TUBAL3, TUBB, TUBB2A, TUBB2B, TUBB3, TUBB4A, TUBB4B, TUBB6, TUBB8, TUBG1, TUBGCP2, TUBGCP3, TUFM, TXN, TXNDC5, TXNL1, TYMS, TYSND1, U2AF2, UBA2, UBAC2, UBAP2L, UBASH3B, UBE2E1, UBE2L3, UBE2O, UBE2Q1, UBE2V1, UBE3A, UBE3C, UBE4B, UBQLN2, UBR1, UBR4, UBR5, UBXN1, UBXN4, UCK2, UFD1, UFL1, UFM1, UGGT1, UIMC1, UMPS, UNC119B, UNC45A, UPF1, UQCRB, UQCRC1, UQCRC2, UQCRFS1, UQCRQ, URB2, USP11, USP16, USP19, USP24, USP30, USP48, USP7, USP9X, UTP18, UTP4, UTRN, VAMP2, VAMP3, VAMP7, VAPA, VAPB, VARS1, VAT1, VBP1, VCP, VDAC1, VDAC2, VDAC3, VIM, VKORC1, VKORC1L1, VPS11, VPS16, VPS18, VPS26A, VPS26B, VPS33A, VPS35, VPS45, VPS4A, VPS4B, VPS51, VPS52, VPS53, VTA1, VWA8, WAPL, WASF2, WASHC4, WASHC5, WBP11, WDCP, WDFY1, WDHD1, WDR1, WDR11, WDR18, WDR19, WDR26, WDR3, WDR33, WDR4, WDR41, WDR44, WDR59, WDR6, WDR62, WDR7, WDR73, WDR75, WDR77, WDR81, WDR82, WDR89, WDTC1, WFS1, WIPI2, WNK1, WRAP53, WRAP73, WRNIP1, WTIP, WWOX, WWP2, XAB2, XPO1, XPO4, XPO5, XPO6, XPO7, XPOT, XRCC1, XRCC5, XRCC6, XRN2, XXYLT1, YARS1, YARS2, YBX1, YBX3, YEATS2, YME1L1, YTHDF2, YWHAB, YWHAE, YWHAG, YWHAH, YWHAQ, YWHAZ, ZBTB4, ZC3H4, ZC3HAV1, ZC3HC1, ZDHHC5, ZER1, ZFYVE26, ZMPSTE24, ZMYM1, ZMYM3, ZNF207, ZNF24, ZNF316, ZNF428, ZNF503, ZNG1B, ZNRD2, ZP3, ZPR1, ZSWIM8, ZW10, ZYG11B, ZZEF1
